Paper: PMC12606276 (part 2 of 2)
Gene lists read by software from the paper's tables and supplementary files (Rummagene). Names were converted to human gene symbols, whatever the organism studied; row order is not kept.

Column: 41698_2025_1121_MOESM1_ESM.pdf-31-PTMS
Genes (46): ABHD12B, ALDH3B1, BCL6, CAMTA2, CDCA7L, CDH22, CKS2, CNDP1, DNASE1L1, EFNA5, ERBB4, FN3K, FNDC3A, GABRB2, GALNT9, GPRASP3, INPP4A, KIF18B, L1CAM, LEF1, LGR5, LUC7L2, MID1, MYL5, NEK6, NEU1, NF1, PDLIM4, PICALM, PKD1, PPA1, PRODH, PTGFRN, RAPGEF5, RBP1, RPS12, SELENOH, SIPA1L1, TCEAL2, TFRC, TMED4, TMEM100, TMEM141, TP53I11, TRAF3IP2, TSC22D3

Column: 41698_2025_1121_MOESM1_ESM.pdf-32-FCGR2C
Genes (53): ABTB2, ACLY, AK1, ANKRD10, ARF3, ARFGAP1, ATP2B2, ATP2C1, ATP5MJ, ATP6V1E1, BCAR3, CENPV, CLPTM1L, COMT, CYB5R3, DGKB, ELOVL1, GDPD5, H4C9, HSPA8, HSPA9, IQSEC3, KLC2, LUZP2, MAP1B, MAP3K7CL, MELTF, NDRG2, NET1, NOS1AP, NPNT, NSG2, PANX2, PMP22, RAP2A, RBM38, ROM1, RPLP2, SCUBE3, SGCE, SLC45A3, SLC6A12, SLC75A1, SYNPO, TCIM, TMEM164, TMEM41A, TMPRSS5, TNFAIP2, TNS1, TOLLIP, TPD52L2, VIM

Column: 41698_2025_1121_MOESM1_ESM.pdf-32-NR1D1
Genes (49): ABLIM2, ACHE, ADAMTS8, ARGLU1, ARRDC2, ATP1B3, BTBD10, CADM2, CAMK2G, CKMT2, CLIC2, CNTNAP2, COX7A2, CRIPT, CROCC, DLL1, EPB41L2, EPDR1, FAM110B, FBRSL1, H4C1, HAGH, IMMP2L, ISCU, LARP1, LMNA, LRRN4CL, LYPD6, MAFG, MAP2K2, MSRB3, NDNF, OGA, PCSK6, PSMF1, RHOA, RPS25, RPS28, SH3BP1, SIL1, SKI, TMEM64, TPST1, TRAPPC3, TSHZ1, TTC3, UBAP2L, VXN, ZFTA

Column: 41698_2025_1121_MOESM1_ESM.pdf-32-RAB3IP
Genes (51): APCDD1L, ARMH4, ATF4, ATP2B1, CADPS, CAST, CCDC71L, CHRM3, CNP, COQ9, CRABP1, DLG2, EMILIN1, FAM50A, FMN2, GPC1, GRIK3, HEPH, HSPH1, ILRUN, ITPR1, JAKMIP1, KIRREL3, LINS1, MAP4K5, MAPK8IP2, MCTP1, MEF2C, METAP2, MRPS15, MYT1, NFE2L2, NRIP2, PRRT2, RGS3, RPL38, RRBP1, S1PR3, SLC37A1, SLC37A3, SORCS3, SOX5, SPRY1, TANGO2, TCF3, TMED5, TMEM63A, VTI1A, WWP2, ZBTB18, ZCCHC17

Column: 41698_2025_1121_MOESM1_ESM.pdf-32-SHD
Genes (46): ADORA2B, AP2A2, AP2S1, ATP5MF, BDP1, BHMT2, C1orf21, CCDC40, CDH13, CHDH, CS, DDAH2, DPF1, EPHX2, FBXL7, FLCN, GPI, GSTM5, HMBOX1, ITGA5, LCNL1, LHFPL3, LIPH, MARK3, MICAL2, MT-ND3, NADK2, NDUFA2, NPIPB12, PLEKHO1, PLOD2, PLXNA1, PNMA3, POLR2I, PPP1R15A, RGL1, RGS2, SSC5D, SSTR2, TMOD2, TPCN1, TXN, UBTF, YPEL3, ZNF106, ZNF536

Column: 41698_2025_1121_MOESM1_ESM.pdf-33-LINC00623
Genes (45): ADAMTS4, ALDH1L1, ANKRD28, ANP32E, APRT, ATP2A2, CCDC85C, CCDC92, CENPVL3, CTTNBP2NL, DNLZ, EPB41, FGF1, GOLIM4, HDGF, IL13RA1, IRF9, KCNF1, LAMB2, MAP4K4, MICAL3, MYRF, NDUFA6, NPIPB4, OSTM1, PARP6, PPP1R9B, PSMB1, PYGM, RABL6, REEP5, RORB, RPL37, SAMD9L, SATB1, SCN8A, SLC44A3, SRI, STX12, SYT7, THOC3, TMEM132D, TRAK1, ZBTB46, ZIM2

Column: 41698_2025_1121_MOESM1_ESM.pdf-33-AL137024_1
Genes (51): ADD2, ATRNL1, BBS5, CAMK4, CCDC47, COL8A1, DOCK1, DTNA, DYRK1B, EFNA3, FIBIN, FLRT1, GBP1, GRIN2C, H3C13, HES6, HSD3B7, HUNK, INPP5J, IQCE, ITPKC, KIRREL1, KLHL5, LAMP2, LAMTOR4, LMTK3, MAML3, MAP3K12, MDH2, MTMR1, NDUFV1, NECAB3, PCM1, PLAAT1, PRDM16, PRDX3, PSMD4, RARRES2, RNASEK, RNF213, RPS20, SPTBN2, SYMPK, SYT4, TM4SF1, TMEM221, UBAC1, UNC13A, VWA5A, WNK3, ZNF580

Column: 41698_2025_1121_MOESM1_ESM.pdf-33-SMG5
Genes (48): ABI2, ACSS1, ALAS1, AMBRA1, ANGPT2, ATF3, C4B, CADM1, DVL1, E2F1, ECE1, EEPD1, EFNA2, FBXO41, HAS2, HMGCS1, HMX1, KCNC4, KIF1B, LYNX1, MAPK11, MEGF9, MFAP2, MSI2, MSRA, NTNG2, PFKP, PI16, PLA2G2C, POLDIP3, POSTN, PPP2R5B, PPP3CB, PSMD2, PTMA, PTPRJ, QDPR, RASD1, RBFOX1, RBM5, RIPOR1, SLC27A1, SLC40A1, SYT3, TCIRG1, TLNRD1, ZBTB16, ZNRF2

Column: 41698_2025_1121_MOESM1_ESM.pdf-33-GGACT
Genes (51): ADGRG1, AKT1, ALKBH7, BMPER, BRSK2, BTBD19, C4A, CAPG, CASKIN2, COX7A1, CPZ, CRABP2, EDIL3, EFEMP1, ETV4, GABRD, GAMT, GLMP, INTU, LMF1, LRFN4, LZTS1, MACROH2A1, MBD2, MMP24, MPZ, MRPL12, NPIPB3, OAS3, PDLIM7, PDZD2, PYCR2, RBM14, RHBDD2, RPLP0, S100A4, SCRT1, SDK1, SLC4A7, SMARCC2, SRRT, SSPN, SUPT5H, TACC2, TMEM165, TMEM179, TRA2A, TRMT112, TTR, YBX3, ZCCHC7

Column: 41698_2025_1121_MOESM1_ESM.pdf-34-POLR2L
Genes (41): AMIGO1, ANKRD11, ATP6V0C, CARMIL2, CDH8, CDKN2D, CISH, CNKSR2, CTTN, DLK2, DNAJC30, EIF5, FAM81A, G0S2, GAK, GPR88, GRIK1, HDAC9, MAN2C1, MOCS2, MSMP, NCOA7, NPAS3, NRBP1, PCNA, PDE7B, PDP1, PTK7, RDX, RILPL1, RIMS1, SET, SH3GL2, SLC39A4, SMAD2, SNTA1, SRGAP3, SYN1, SYT17, TMEM184B, UNG

Column: 41698_2025_1121_MOESM1_ESM.pdf-34-TMEM59L
Genes (50): AJUBA, ANKRD20A1, AVL9, B9D1, BANF1, BAX, BCAT2, CAMSAP2, CPEB2, CPT1C, DBN1, DYRK2, EIF4G2, EIF4G3, FAM13C, FAM174B, FOXD3, GPAA1, GPR176, JPH4, KMT2E, LRFN1, LTBP3, MAML2, MDH1, MGAT5B, NFAT5, NKAIN3, NTM, PALM, PHLDA2, PTPRA, RHOJ, RHOQ, RNF150, RPLP1, SEMA3C, SEMA4A, SPAG9, SPARCL1, SRRM1, ST6GAL1, TMEM109, TMEM63C, TRAM1L1, TRAPPC12, TYMS, UNC5D, WDR54, ZC3HAV1

Column: 41698_2025_1121_MOESM1_ESM.pdf-34-BDH2
Genes (47): ACTN4, ADARB1, AGRN, BTBD8, CADM3, CD302, CFLAR, CLDN11, CNMD, COL19A1, CPXM1, CTHRC1, ETV1, GCNT1, GPM6A, HP1BP3, IST1, LUC7L3, MBOAT1, MCRIP2, MMP24OS, MYL6B, NPIPB13, NRP2, OXR1, PIGQ, PODXL, PXDC1, RPL3, RRAGD, S100A10, SCPEP1, SELENOM, SLC8A2, SRPRA, TBC1D2B, TEKTIP1, TIE1, TOP6BL, TRIM16, TSPAN33, TUBA1B, VSTM2B, WBP1, YWHAE, ZC3HAV1L, ZNF652

Column: 41698_2025_1121_MOESM1_ESM.pdf-34-HAGHL
Genes (47): ACTR1B, ADRM1, AGAP3, ANKRD18A, ATP5PO, CBX5, CLEC2L, CMBL, DAZAP1, ERF, EXOC3, FAR2, GCN1, GPC2, GPRC5A, HNRNPC, IFRD1, INKA2, IPCEF1, KANSL1L, KAT2A, MEX3D, NNMT, NPDC1, P3H2, PAK3, PIP5K1C, PLPPR3, PRKCB, PRRC2A, RAI14, RPS5, RPS7, RSPH1, SEC14L5, SH3GL1, SLC16A11, SPHKAP, STOML2, STOX1, TMEM121, TMEM121B, TMEM51, TOMM34, VCL, ZC3H11D, ZFHX4

Column: 41698_2025_1121_MOESM1_ESM.pdf-35-PILRB
Genes (44): ARHGAP21, BACE1, CAMTA1, CLMN, COL11A1, COPZ2, COTL1, DHX16, DSTN, DYNC2I1, FAM131B, FAM53B, FAR1, FGFR3, GPS1, H4C16, HCFC1R1, KIDINS220, LIPA, MIDEAS, MYH9, NPIPB5, NR3C2, NT5E, OAS2, PLIN2, PPFIA1, PTPN23, PTPRK, PTPRU, RALGPS2, RIPOR2, SDC1, SERPINF1, SH3GLB2, SIPA1L2, SLC13A3, SMARCD3, STMN1, SV2C, TNRC6C, TXNDC12, UQCRQ, YY1AP1

Column: 41698_2025_1121_MOESM1_ESM.pdf-35-GAS2L1
Genes (50): AARS1, ABCC8, ACTG1, BMP7, BTN3A1, CAPS, CDC37, CNDP2, CROT, CRTAP, CSAD, CTSF, CTTNBP2, CUL7, CYP51A1, DAPK1, DLC1, FAIM, FKBP8, GATAD2A, GLIPR2, INTS1, IQGAP2, KMT2C, MAP4, MGAT3, MGP, MTCL1, MYO9A, NLGN4Y, PACSIN2, PAX6, PRAF2, PRKCSH, RAB2A, RBM47, RUVBL1, SDS, SGMS2, SLC22A23, SLC39A13, SLC7A10, SSRP1, TIMP3, TMEM74, TSC2, TTYH3, UBE2M, ULK3, VAMP2

Column: 41698_2025_1121_MOESM1_ESM.pdf-35-CCNDBP1
Genes (43): ABCD1, AKAP8L, ATP1A1, CD34, CD47, CDCP1, CFL1, CHCHD3, CHD7, COX8A, CPNE5, DBNL, DEK, EEF1D, FERMT2, FGD5, GABRA1, HACD1, IRS2, LST1, MAG, MRPL20, MT-ATP8, NADSYN1, NDEL1, NRBP2, PACS2, PDK4, PDLIM3, PIP5K1A, PRR7, PTCH2, PTGS1, RAB34, RACK1, RNF152, SCRIB, SMARCE1, SON, SYT5, TNPO2, TRO, VAT1

Column: 41698_2025_1121_MOESM1_ESM.pdf-35-NFKBIA
Genes (46): ANGPT1, ANO6, ARHGAP4, CCND1, CFAP184, CHMP4A, CSNK1G2, DLGAP1, DYRK1A, ENTREP2, FGFBP2, FIGN, H4C3, HIVEP3, HSBP1, IDI1, LMCD1, MAP2K7, MIMS2, MTMR4, MYADM, PAGR1, PAK2, PHYKPL, PLA2G5, PLD5, PNPLA2, POLR2H, PRKCG, PRNP, RASGRF1, RERE, SALL2, SLC47A2, SPTBN4, STAG3, STK11IP, SVOP, TCEA2, TCF25, TIMM23, TMEM47, TPCN2, ZDHHC15, ZNF649, ZYX

Column: 41698_2025_1121_MOESM1_ESM.pdf-36-RMST_5_1
Genes (43): ABCA5, ADGRA2, ANKRD52, ANLN, ARF1, ARSI, C2, C2CD5, CACNG2, CD164, CELF4, CLASP1, COL6A1, EPC2, GREB1, GRIA3, GRN, H3C4, ITGB1BP1, KLRC2, LRRC8B, LRRN2, MBNL2, NDUFV3, NOG, NT5DC1, OLFML3, PARP3, PCK2, PDZRN4, PIPOX, PSMB10, PTPRG, RIC8A, RNF24, SLC49A3, SNAI2, SORL1, STARD3, SYNPR, SYT13, TPPP, VSX1

Column: 41698_2025_1121_MOESM1_ESM.pdf-36-PNKP
Genes (50): ASAP2, BCR, BOD1, CCDC57, COXFA4L2, DAP, DDO, DHPS, DYNC1H1, EFCAB14, EME2, EPS15L1, FAM114A1, FLYWCH1, GBP4, GPRIN1, HADHA, HMGCR, HRH3, IL34, ITIH5, LMO1, MAP7D2, METTL9, MRPL36, MRPS26, MX2, MYO1C, MZT2B, NPIPA1, NUDCD3, OPALIN, PIDD1, PISD, PLCH2, PSMB4, PWWP2B, RAB24, RAB7A, SLC35F1, SLC4A8, SNRPC, SPEG, SPRYD3, TCN2, TCP1, TIMM8B, TNFRSF12A, WDR1, ZNF227

Column: 41698_2025_1121_MOESM1_ESM.pdf-36-MIR8086
Genes (46): AMPH, ATP6V1D, BAG6, CALR, CAMK2D, CDK10, CES2, CFAP20, COL16A1, COXFA4, DUSP10, EXOC6B, FAM234A, FZD2, GRAMD1C, HBEGF, IRF6, KATNAL2, KIAA0513, LMOD1, MED9, MID1IP1, MRPS25, NINJ1, NKAIN1, PAXBP1, PCSK5, PEDS1, PEX5L, PFDN2, PGK1, PPP1R14A, R3HDM2, RAB5C, RAPGEFL1, RTN4RL1, SERPINI1, SLC17A7, SLC25A29, SLC25A48, SMS, SPMIP4, SRRM3, TRUB1, ZKSCAN1, ZNF827

Column: 41698_2025_1121_MOESM1_ESM.pdf-36-AC005086_4
Genes (48): ADRB1, ARHGAP26, ARMCX6, ATG13, C11orf24, C1orf52, CAT, CCNI, CDKN2B, CDKN3, CTDSP1, DCX, DNAJA4, DOC2A, ENAH, ERMN, FAM171A1, FEN1, FGD4, GAB2, GABRG1, GLCE, HINT1, HLA-DQB1, HMGN1, KCNC3, LMBRD1, LXN, MCL1, MXD4, NLK, NPLOC4, OSMR, PLXND1, POR, RASA4, RGMA, SEL1L, SIX3, SRPK2, TBC1D9B, TCF4, TFG, TNFRSF10D, TOMM7, TRIP12, TTLL4, ZNF711

Column: 41698_2025_1121_MOESM1_ESM.pdf-37-LSM4
Genes (45): APOD, ARPC4-TTLL3, BICC1, CNRIP1, COL4A5, CREBL2, CXXC4, DCAF16, ERC2, ERI1, ERICH3, FAU, FSTL3, GRAMD4, GUCY1A2, H4C14, HEXD, HS3ST3B1, IGSF1, IQSEC2, KCNJ3, KCTD14, MYO7A, PBX2, PPP1R1B, RBBP7, RBFOX3, RPL19, RPS6KA2, RRP8, RTN2, SCN2A, SDSL, SLC25A3, SLC4A11, SUN1, SYNE3, TBC1D3L, TMEFF2, TUBB, TWIST2, UBE2QL1, UBFD1, VANGL2, ZNF655

Column: 41698_2025_1121_MOESM1_ESM.pdf-37-ORC6
Genes (50): ACAP3, ADAR, ADNP2, AKAP7, ARF5, BEGAIN, CALU, CEMIP2, CNTNAP4, CST1, DIAPH1, DLG5, DSEL, DYNC1LI2, EPHA5, FGFR1, FRMD4A, GPR180, GRIA1, GSDMD, HLA-DQA2, HLA-DQB2, HRAS, INTS10, ITGAV, KCTD13, KIFAP3, LPGAT1, LYPD1, MSI1, MTA1, MTMR3, NDUFAB1, NDUFS3, NEDD4, NID1, PPFIA2, SEMA4D, SEZ6, SIRPA, SLIT2, SMG1, SPATA18, ST6GALNAC6, TAF7, TUBA1A, UBE2T, UBXN10, UNC93B1, ZNF24

Column: 41698_2025_1121_MOESM1_ESM.pdf-37-Unnamed_0
Genes (47): AAMP, ABCC3, ACSL4, ANKRD12, BLOC1S6, C20orf96, C2orf92, CACNB1, CDHR1, CHMP3, CHN2, DAAM1, DHCR7, DYNC1I1, EFS, EPCIP, ERP29, FHL1, FNDC5, GSTK1, HHIPL1, KCNK1, LATS2, MRPL15, MSX1, NUMA1, OSM, PER1, POLG, PRRC2B, PSRC1, RIMS2, RMND5A, SHF, SLC39A14, SOX9, SYNJ2, TCAF2, TCEAL3, TIPE3, TMEM50A, TNFRSF10A, TRAF1, UBE2E3, UNC119, ZEB1, ZNF608

Column: 41698_2025_1121_MOESM1_ESM.pdf-37-SLCO1C1
Genes (50): AKR1E2, AKT3, AMDHD2, ARHGAP39, ARL15, ARMC2, CDK5RAP3, CERK, CFB, CFL2, CKMT1B, CYTH3, EPS15, FGD3, FKBP11, FLT1, GABRQ, GOLGA7B, H1-0, LEPROTL1, LIME1, LYRM9, MAMLD1, ME1, NQO1, PARD3, PAX3, PC, PHGDH, PITPNC1, PKD2, PLPBP, PPFIA4, PRXL2A, RALBP1, RAPH1, RGL2, RNF13, SIPA1, SLIT3, STX1B, SYNM, TCF7L2, TJAP1, TOM1L2, UXS1, WDR11, WSB1, WSCD2, ZNF775

Column: 41698_2025_1121_MOESM1_ESM.pdf-38-CCDC84
Genes (44): AKAP13, AMIGO2, BTN3A2, CCDC34, CDH19, CDON, CERS2, CNGA3, CPNE2, CPNE3, CRTAC1, DRC11, ELOB, GNB1, GRIK5, GTF2F1, GTF3C1, HDAC4, HOGA1, KLF12, LIMK2, MEGF8, MRAS, OS9, PHLPP1, POLR2J2, PROS1, RBM39, REPS2, RGS11, RPS27L, RYR2, SDCBP, SDCCAG8, SEMA3G, SERBP1, SH3KBP1, SLC7A11, SPG21, TEX264, TMEM160, TMEM259, TRAF7, USP22

Column: 41698_2025_1121_MOESM1_ESM.pdf-38-CAMK2N2
Genes (46): AFMID, ARHGAP18, BAG1, CAPZB, CELSR2, CEP72, CLCF1, CYTH2, DCTN1, DNAJB1, ESRRA, FUS, GANAB, GJC1, IFIT1, ITGB5, ITPRIPL1, JADE3, KIAA1328, MAPK6, MNT, MRPS35, MTA3, MTPN, NCOR2, NR2F2, OMP, OSBPL5, PCOLCE, PFN2, RABL2A, RNPS1, SAXO4, SGSM2, SINHCAF, SLC9A1, SNX29, SPATA20, SRARP, TBC1D1, THYN1, TMEM63B, VARS2, ZFYVE21, ZNF385D, ZNF783

Column: 41698_2025_1121_MOESM1_ESM.pdf-38-MAN1C1
Genes (43): AGPS, AMFR, ATF6B, BOLA3, CALHM2, CAMSAP1, CHD2, CHST12, CLEC16A, DLG3, ENY2, FBN2, FTO, GNB5, GPRC5C, GRIK4, GRINA, IFITM3, KBTBD6, KIF13A, KLHL9, MAP3K4, MIDN, NCOR1, NRP1, OAZ2, OGFRL1, PHB2, PITPNA, PRPH, RBM25, REEP3, RNF10, RNFT2, SGIP1, SLC38A1, SOD1, TMA7, TMEM43, TNFRSF10B, TRIM28, TUBA8, ZBED1

Column: 41698_2025_1121_MOESM1_ESM.pdf-38-MIR4744
Genes (43): ADA2, AFF3, AVIL, BEST3, CDK5, CFTR, CHMP1A, COL6A3, CRACDL, DNAJB6, DPP7, FBXO9, FLII, GRIPAP1, HDLBP, IL1RAPL1, ITFG2, KCNN1, KIF3A, MAGI2, MAN2B2, NF2, NLRP1, PARM1, PDE1A, PDGFA, PLCD1, RPL18A, RPS3A, RPS6, SCN1B, SLC2A3, SLC6A8, SMYD2, SPIN1, THSD1, TMEM45A, TRAFD1, TUBB2B, UAP1L1, UBXN11, XPO1, ZEB2

Column: 41698_2025_1121_MOESM1_ESM.pdf-39-KDR
Genes (44): ABHD8, ADAMTS15, ADAMTSL2, AOPEP, BEST1, BLM, BRD4, CDK16, CLCN3, COL22A1, FAM107B, GLI4, GNL1, H2AC15, HNRNPU, HOPX, IFT22, INO80E, ITGB4, KLHL2, LGI2, LSR, MAPK9, MED10, MFSD6, MST1, NDST1, NSF, OSBPL1A, PLXNA3, PTX3, RAB3B, RAB8B, REX1BD, RHOF, SAFB2, SLC24A1, SLC25A5, TENT5A, TMED8, TPPP3, UBA52, VPS9D1, ZNF566

Column: 41698_2025_1121_MOESM1_ESM.pdf-39-MYLK
Genes (47): ABCF2, AP5M1, ATN1, BORCS5, C11orf87, CARNS1, CPSF6, CSPG5, DDX49, DDX54, DYNC1I2, FNBP4, FOXS1, GAPDH, GARNL3, GATD3, GIGYF2, GOLGA8N, GSN, HNRNPAB, KLHL13, LMBR1, LYST, MAPKAPK3, PCDHGA11, PCOLCE2, PSMC3, PSMC5, RANGAP1, RBCK1, RNF166, SAMD14, SBNO1, SETBP1, SF1, SLC10A4, SLCO1A2, SMG6, SRRM4, STRBP, TET2, TIMELESS, TSPAN12, TSPAN7, TWF2, ZNF316, ZNF727

Column: 41698_2025_1121_MOESM1_ESM.pdf-39-FRMPD2B
Genes (48): ADAMTS7, C1GALT1, CACNA2D1, CCDC85A, CNKSR3, CXCL2, DMWD, DNAJC12, DPCD, EIF1, FCGR2B, FKBP1A, GALC, GLCCI1, GRK5, HR, IGF2BP2, KCTD8, KDM5C, LMO7, LRRC37A3, LYZ, MAP1LC3A, MAP2, MET, MPEG1, MROH1, MVK, NCAN, NPL, NUCKS1, OTUD1, PDE3A, RASA4B, RPS14, SEMA5B, SLC32A1, SLC43A2, SULT1A1, SVEP1, SYPL1, TBC1D4, TNFSF10, TP53BP1, TPM1, UPF1, VDAC3, XRCC6

Column: 41698_2025_1121_MOESM1_ESM.pdf-39-LAS1L
Genes (47): ABCC9, ABHD17A, ABTB3, ARHGAP1, ARPP21, BRSK1, CABIN1, CDK4, CMPK2, CPEB1, CTBP2, CTNNB1, DOCK5, GNG7, GOT2, INPP5A, IPO4, KCNJ10, KIAA1217, LIG1, LRRC75A, MAN1A2, MGST3, MRPL21, MUC20, PCDHGC4, PDE10A, PIGL, PLCB2, POLR2J3, POLR3A, RCC1L, RPS18, RRAGA, SBNO2, SLC25A1, SLC31A2, SLC66A2, SLC6A9, SLTM, SNCA, SSH1, STRADA, SYNRG, TMEM182, TPD52, ZNF800

Column: 41698_2025_1121_MOESM1_ESM.pdf-40-LY6G5B
Genes (36): AGPAT3, ALDH2, ATP5MG, BCL9L, CCDC102A, CCSAP, CIITA, CLIC1, DNAJB5, FAM20C, FBXL17, FLNB, GADD45B, GATD1, GCNT2, HDAC7, HNRNPA1, IL11RA, KHDRBS1, MISP3, ODAD3, ODC1, PLAC8, PNISR, RALYL, RIMKLB, SF3B2, SLC8A1, SMIM18, SUSD4, TENT5B, TOX3, TXNDC16, WSB2, ZNF577, ZNF618

Column: 41698_2025_1121_MOESM1_ESM.pdf-40-U2AF2
Genes (42): ANKDD1A, ANXA2, AP3D1, C5orf15, CALCOCO2, CALM2, CAPZA2, CDH6, CHST6, CLIP1, CNN3, COL8A2, COPG1, ECPAS, HERPUD1, HMOX2, HS6ST2, ILF3, KCNQ4, KIFC3, LDOC1, MACROD2, MAP2K1, METTL27, MSH5, MTG1, MYO18A, NCAPD3, NKAIN2, PGP, PRDM5, RCAN3, RHOT2, SARAF, SARDH, SFXN4, SLCO2B1, SMIM45, SPEF1, TMEM70, TOMM6, ZNF511

Column: 41698_2025_1121_MOESM1_ESM.pdf-40-AC114341_1
Genes (45): ADIRF, ANK1, ARHGAP23, ATP5MC1, B3GAT1, B3GNT2, BRWD1, C3orf62, CRKL, CUX1, EIF3B, ETFB, FBXL14, GABRG2, GNPTG, GRAMD1B, HEXA, IL33, JPH1, KLHL42, LAMA1, LDLRAD4, MAGI1, MAP7D1, MATR3, MCM7, MYLIP, PCSK1N, PITHD1, PLSCR3, PMEPA1, POLDIP2, PRKD2, PRKG1, PSME3, PTP4A2, SNRNP25, THBS4, TIMM17A, TMUB1, TOB1, TOX, UBE2D2, UQCC2, WDR6

Column: 41698_2025_1121_MOESM1_ESM.pdf-40-SNX18P8
Genes (49): ACKR3, ADCY7, AFDN, ANTXR1, APOL2, C14orf132, CABLES1, CACNB2, CANX, CDR2L, CIRBP, CLEC11A, CLIP4, CYBA, DKC1, DNMT3A, DYNC2I2, EIF3A, GOSR2, GUCD1, HLA-B, IGF2, KMT5A, LHX2, MRPS33, NAA10, NCOA4, NUDT4, OSCP1, PCYOX1, PGD, PITPNM2, PPDPF, PRMT1, PTPRT, REEP1, S100A3, SEZ6L2, SGSM3, SMYD3, SRXN1, TANC1, TEAD4, TMEM176A, TOM1L1, TPSB2, ZFR, ZHX3, ZXDC

Column: 41698_2025_1121_MOESM1_ESM.pdf-41-ATP6V1H
Genes (45): ADAM11, ADCY9, ARL2BP, ATXN7L3, BBS1, BID, C1S, CCNL2, CD151, CDK5RAP2, CEP170, CPT1A, DEF6, EEA1, ERICH1, FAM131C, FAM219A, FOLR1, FOXRED1, GGTA1, GJB2, GNAO1, GOLGB1, HLA-DOA, ISLR2, KCTD17, LPIN1, P2RX7, PDZD7, PNMT, RAD21, RASGRF2, RCSD1, RHEB, RNASET2, RPS11, SFT2D2, SHROOM2, SIK3, SLC2A11, SPAST, STMN3, TCEA3, TMEM200A, VPS29

Column: 41698_2025_1121_MOESM1_ESM.pdf-41-AC138696_2
Genes (42): ACBD7, ADAM22, AIDA, BCAS3, BOLA2B, BRK1, C1QL3, CD200, CHRD, CLSTN3, CXCL16, DOCK4, FBN1, FYCO1, GJB6, GOLGA7, GSPT1, HINT2, HMGCLL1, HSPA6, KPNB1, LRIF1, LYPLAL1, MBTPS1, MT3, NRDC, NUDC, PPP3CA, RABL2B, REXO1, RXRG, SHQ1, SLC44A1, TENM1, TMEM248, TREX1, TUFM, UBB, UBE3C, ZNF225, ZNF780B, ZNHIT1

Column: 41698_2025_1121_MOESM1_ESM.pdf-41-FGF7P6
Genes (50): ADAMTS17, AHCYL2, AKAP12, ARHGEF17, ARHGEF3, ATP6V1A, ATRX, C12orf57, CASC3, CCDC88B, CNBP, DMTF1, DNAJC1, DNAJC6, EIF3K, FEZ1, FRYL, GPC6, GPSM1, HOOK2, HPS1, KLHL36, MAP3K14, MXI1, NDRG3, NDUFS4, ORAI3, PAIP1, PDCD4, PGLS, POLR1D, PPP1R16B, PPP3R1, PRX, PTGES2, RPL26L1, RPS16, SAMD8, SDK2, SLC26A2, SMARCA4, SNTB1, SNTB2, ST14, ST6GALNAC5, STRN4, UQCC1, WBP2, WDFY3, ZFHX3

Column: 41698_2025_1121_MOESM1_ESM.pdf-41-PHF20
Genes (41): ACAT2, ACBD5, ADHFE1, AKIRIN2, ANK3, AREG, ARHGEF10L, ATG4B, ATP1A2, ATP6V1B2, B4GALNT4, CUL4A, DDX10, DDX24, FAM171A2, FOXN3, GIGYF1, GPD2, HCLS1, HSPB2, HSPE1, IKBKB, IL32, KDELR1, LGALS3, LGALS3BP, NECAB1, NFIB, NUCLEOLIN, OTUD7B, PCED1A, PNN, PRKCZ, RFX2, ROGDI, SHC3, SLC2A1, STARD13, TXNDC5, UBAP1L, ZNF236

Column: 41698_2025_1121_MOESM1_ESM.pdf-42-LRRC17
Genes (43): ANKRD13D, AP3B2, APC, APOBEC3F, ATP11A, BRD2, CAMKMT, CFAP68, CHD6, CUL9, DCAKD, DCLK2, DDX17, DTD1, EEF1G, FADS3, FRMD3, GPR27, HMGN5, ITGB1, LIPE, LOX, MAN2A2, NBPF9, NDUFA1, NOL4L, PDF, PEX39, PICK1, PLEKHA7, PLSCR4, RAPGEF3, RFX4, SETD5, SFXN3, SLC48A1, SNRNP70, SOWAHA, SYNJ1, TASOR2, TMX2, TOB2, YARS1

Column: 41698_2025_1121_MOESM1_ESM.pdf-42-RGS5
Genes (45): ADGRB3, CALN1, CAMK1D, CD44, CELF2, CTSL, D2HGDH, DIPK2A, EFTUD2, EXD3, FBXW5, FKBP10, FLRT2, GDI1, IFFO2, IFT43, KLF2, LOXL2, LRIG1, LZTR1, MAPRE2, METRN, MMD2, NCOA1, PCDHGB6, PDIA6, PHTF1, PLEKHM1, PRDM8, RPS10, RPS6KA5, RTF1, SAFB, SLC16A14, SLC23A2, SMC1A, SMIM29, SORCS1, TBL1XR1, TCEAL5, TLN1, UTY, WDR91, XTBD1, ZFAND2A

Column: 41698_2025_1121_MOESM1_ESM.pdf-42-NSD2
Genes (42): ABLIM3, AHDC1, ARFGEF1, BMPR1B, CCNG1, CLU, COL7A1, GCDH, GJB1, GNG4, HSD17B6, ITGAX, MCCC2, MEIS2, MICU3, MRPL18, MS4A6A, MT1G, MYO15B, NARS1, NAV3, NDUFS7, NHP2, PAM16, PCBD1, PCDHGA7, PCLO, PLEKHH3, POLR3H, PPP1CA, PPP1R37, PSMG2, RAB32, RB1CC1, SOX1, SPAG7, SRP9, SURF6, TMEM132B, TMEM97, ZFP69B, ZIC5

Column: 41698_2025_1121_MOESM1_ESM.pdf-42-IGKV4-1
Genes (26): AKR1C1, ARMH3, ARSG, CFI, CIPC, CLDND1, DCUN1D5, DMPK, DUSP5, FANK1, FAT4, GET4, LARP4B, MLF2, NME2, PAQR8, PBX1, PDLIM1, RINL, SYBU, TMCO4, TMEM138, TRIQK, TRMT9B, USP4, WASF2

Column: 41698_2025_1121_MOESM1_ESM.pdf-43-human_gene_symbol
Genes (87): ABCG1, ACTN2, ADD1, ANK1, AQP1, ATP6V1D, CACNB1, CANX, CELSR1, CHD3, CHD5, COL8A2, CSRNP2, DKC1, DLGAP1, DLGAP3, DLGAP4, DYNC1I1, ECE1, EFCAB14, EIF4G1, EIF4G3, ETNPPL, FAIM, FAT1, FAT4, GCN1, GLCE, GNAO1, GOLGB1, GPR180, H2AC20, HMGCR, HMGCS1, HSPB1, HSPB2, IPO4, ITGA9, KHDRBS1, KIDINS220, LIMCH1, LRRC55, LRRN1, LRRN2, LYZ, MAGI1, MAGI2, MASP1, MID1IP1, MLF2, MSI2, MYLK, NLGN1, NLGN3, NLGN4X, NLK, NRCAM, NT5DC1, NUMA1, OGDH, PI16, PIGL, PRDM16, PTPRN, RAB11FIP4, RNF13, RNF150, RORB, RRBP1, SALL2, SGCD, SHANK1, SLC12A9, SLC4A2, SLC6A17, SLIT3, SORBS3, SVEP1, SYT1, TBC1D4, TIMP3, TMED4, TPST1, VAT1L, WIPF1, ZNF580, ZNF655
